Paper: PMC11831233 (part 19 of 20)
Gene lists read by software from the paper's tables and supplementary files (Rummagene). Names were converted to human gene symbols, whatever the organism studied; row order is not kept.

Column: NIHMS2052781-supplement-7.xlsx-LNCaP95_CDS_572_QII_genes-LNCaP95_CDS_QII_genes
Genes (570): MLH3, PDAP1, NIFK, ST6GALNAC1, ARGLU1, SLF2, C1QBP, PELP1, ENOX1, NBPF1, DNAJC2, ZC4H2, WDR12, AGFG1, BCAP29, MKLN1, UBAC1, KIF1B, CCT5, ZC3H14, OLA1, MRPS5, SEC11C, ZNF276, DNAH14, ABCF1, TIMM21, TOP1, METRN, LRP8, IFT54, EIF3M, ANAPC4, LARP1, HNRNPM, DUS1L, PTBP2, CEP85L, AXIN1, SIN3B, UGT2B15, COQ2, MTOR, NOP56, ZCCHC7, STK33, PINX1, RP9, CDC37, DNM1L, CLOCK, VRK1, LMBRD2, ALPK3, AP3D1, NUP85, ISCU, TGS1, EWSR1, CAMSAP1, RFXAP, TP53BP1, HNRNPAB, FBXO9, SMAD1, TDG, PTPN2, WBP11, ZFP90, EIF3C, DDX54, ARPC5L, POLR3G, TBCD, PAPOLA, HERC2, DENR, ZNF507, MPRIP, IQCB1, ZNHIT6, MCUR1, NOMO3, MSH6, ZNF800, CCDC125, KIAA0753, EPB41, SZRD1, PPP2R3A, LRP6, NSA2, OBI1, DZIP1L, NPM1, GABPB2, ZBTB1, MSANTD2, FUBP1, NRDE2, PMS1, PIK3R3, SAXO6, HELLS, TACO1, SSRP1, TASOR2, MYBBP1A, NDUFV3, EIF4E2, SLC23A2, CBX5, HSD17B4, PNN, BCL2L13, APC, MAP4K4, PTMA, GOLGA8B, CCDC117, BAZ1B, MFAP1, HNRNPA1, KIAA0232, ZNF462, ECPAS, SMG1, ZNG1F, UBP1, TLN1, PYGO1, MAP2, VTI1A, PA2G4, AATF, BCLAF3, PARP1, MAP3K20, STK38, FAM32A, RABEP1, SFPQ, SIN3A, PIGW, UGGT2, PHF2, NUP107, GTF2H1, MAGI3, SAP30BP, C1orf116, GLRX2, AFG3L2, CDV3, FANCI, EZH2, NUCLEOLIN, SEPTIN6, ZBTB35, GOLIM4, VPS36, UBXN2A, OGFOD1, NF2, DCAF5, RRP8, SH3RF3, CENPU, ZMYM4, LIG1, PHF14, USP27X, DCLRE1C, ZMPSTE24, U2AF1, EPHA10, NEBL, ZCCHC10, MRPS33, IPO5, ZNF652, PTPN11, R3HCC1L, FAM111A, SPA17, RANBP2, NPHP1, OXR1, KIF13A, SANBR, ZNF611, BLM, PAK1, PCNX1, SPECC1, FBF1, RNPC3, ELL2, LRRC47, NCAPH, GTF3C1, WDR33, MYO10, BUD13, ZNF106, TUBGCP5, WDR43, TRNT1, NOP14, NUP153, EIF3A, TRIM24, MTIF2, MCM3, MAP7D2, VPS4B, AGAP4, GART, FAM50A, EIF3J, RBM17, PDE3B, HADHA, DAPL1, USF2, USP6NL, RIGI, MFN1, EPC2, SCO1, UTP15, EIF2B5, SLMAP, RPS6KC1, AGGF1, ITSN1, TSTD2, ARHGAP39, IPO8, HSP90AB1, PSMD2, CWC15, TERF2, TIPRL, ABCC5, ASCC3, DDX46, ANAPC5, ING5, SUPT16H, KCNN2, HPS5, PSTPIP2, ANKLE2, CCDC112, PPP2R5C, BRD3, NAV1, CHD4, L3MBTL3, TNIK, ZBTB38, PPM1K, MCM3AP, MDC1, MAPK9, TRMT44, PSMC1, TTC31, IGF2BP3, AIFM1, SRPK1, ITPR2, DST, NAA60, EIF4G3, NFATC2IP, NBPF20, HEATR1, TAOK3, ZNF75A, EHMT2, NECTIN3, OTUD7B, ZMYND11, HAT1, FUT8, UTP14A, EXPH5, RECQL, IRAK1, AIMP1, ZNF770, FRS2, ARSK, TRMT10C, DDX24, DNAJC17, AP1B1, LAS1L, KAT6A, MSL3, CDC6, SP1, HDGF, FKBP11, SDCCAG8, ZDHHC3, ROCK1, PARN, CEP135, PUS7L, MAK16, SSX2IP, PRKAR2B, EEF1B2, ARIH2, ZNF273, ARHGAP18, EIF4E, FNDC3A, TRIM44, DIDO1, PDCD11, MRPL58, SERBP1, CSTF3, FRYL, ITGB3BP, NETO2, IFNAR1, CAAP1, TOPBP1, IPO7, NOC3L, SENP6, TIGD6, SRBD1, GBF1, GRK4, NEK4, SMC6, NRIP1, ZNF35, MGAT5, TCOF1, TRMT13, PPP4R3B, SNRPD1, LAP3, NUDCD3, STIP1, KLHL23, MND1, CHD7, NEK3, MAPKAP1, MBTD1, SNRK, VPS13C, ALAS1, VPS50, COG4, ZCWPW1, CFAP263, RIPK1, PHLPP1, ZC3HAV1, MNS1, NANS, MKI67, ARHGEF12, NOL8, DDX19A, API5, TDRD3, HOOK1, HMGB3, ASAP1, STAG1, MACF1, PARP9, CCDC137, ATRIP, CFL2, C1orf35, NSUN2, TSR1, CDCP1, ASRGL1, MYO9A, MRAS, NPLOC4, AMOT, ERCC6L2, QRSL1, RCN1, HMGN5, EEFSEC, PPM1G, PSIP1, RCAN3, CHD6, PLS1, CLYBL, WDR36, EP400, ZNG1E, NANP, C9orf78, SHLD2, STIM2, NUFIP1, NSL1, POLR3B, SETMAR, SCLT1, CCT8, KIF2A, IKBIP, LACTB2, MARCHF8, IRAK4, BBX, CLPTM1L, FAM204A, TMX4, SMARCB1, CCT6A, ST7, BLTP2, MRPS28, UPF3A, RTKN2, PPA2, NBPF9, ZNF684, TCEAL1, CLTA, ZNF600, CDKL3, RTL5, RUFY3, PCNP, TRIP4, USP47, PHIP, GLO1, SMARCC1, NBPF10, PES1, TMX3, APP, FMNL2, ALKBH2, OTUD6B, PTPN1, GALNT1, USP1, MYCBP, PSMA4, GPALPP1, SYNE4, TADA2A, IGF2R, IFRD2, SNX29, NBPF15, NEXMIF, VPS41, AGPAT3, RPS6KA5, XRCC5, KDM1A, APBB1, LSG1, CHORDC1, GTF2H2C, UBE2Q2, ZZZ3, EIF2B4, PSMD1, FZD6, KAT2B, ILF3, CCDC50, POLA1, PPP1R7, PPAT, OXNAD1, CNTLN, VAMP4, SH3D19, TPM3, FANCD2, GTF2H2, ANP32A, MRPS18C, METTL8, CCDC15, TCTN1, NOPCHAP1, LAD1, TPP2, MIPOL1, GCFC2, SMKR1, FKBP5, PPT1, ZNG1A, TXNIP, SESN3, TTC1, MRPL32, DNAJB11, CDC16, THUMPD3, ANK3, FAF2, RITA1, UTP3, EXTL2, DDX52, TFAM, KIF1C, NOP16, CEP104, SLC25A24, ZFHX4, ICA1, SEPTIN11, TMEM97, ZNF354A, RAI14, NOMO1, SCAF11, HNRNPDL, ZNF518B, CUL2, DDX5, ZNF485, PKIB, EPCAM, PPP1R21, INTU, PSME3IP1, TBC1D30, SLC12A2, ZNF318, UTP4, WWOX, HIRA, NRP1, RPAP3, HSPD1, AGAP5, SPEN, CPSF3, PARP4, SPOUT1, RHOQ, MRPL21, UTP6, CHAF1A, TATDN1, WAPL, CDC42BPA, UBE2J2, GNL3L, ATIC

Column: NIHMS2052781-supplement-7.xlsx-LNCaP95_CDS_960_QIII_genes-LNCaP95_CDS_QIII_genes
Genes (954): KPNB1, SPHK2, MCM10, PRIM1, WASHC2C, ME2, AGO2, TMEM237, BRD7, RANBP6, TANK, IRX3, CYCS, TMA16, NSUN6, STT3B, KIAA0586, ABRAXAS1, C6orf62, HDIP1, MAN1A2, CAPRIN1, PAXIP1, MYC, HUWE1, DBI, NLN, TXLNA, TOR1AIP2, MAOA, C12orf43, TBX3, NRDC, DCLRE1A, RBM42, MTRES1, PPA1, ILF2, ZFX, NUP214, TXLNG, RBBP4, TCP1, ASPSCR1, L3MBTL2, ST7L, MINDY4, DDX21, DAXX, EBNA1BP2, ADGRA3, EIF5, RNF8, KIAA0319L, PTN, WDR75, DCBLD1, ZNF675, TBL1XR1, DDIAS, ANKS1A, SEPTIN10, ING3, FYTTD1, LUC7L3, NPIPB5, PNPT1, DAP, PDIA3, NAPG, MARCKS, SPATA13, AGTPBP1, WDR3, INTS10, SH3RF1, SMARCD1, UBE3C, PRP4K, ZFAND6, KIDINS220, ZNF780A, DNAJC21, BCOR, TUT4, NOLC1, UGGT1, RWDD4, APEX1, POLR2B, KIAA0040, CDC5L, ATAD2, YTHDC2, CEP78, RSF1, ASNSD1, REV3L, NCOA4, SUZ12, ZWILCH, USP34, ZNF525, TIMM44, ZCCHC14, PSMC3IP, IARS1, WWC3, BTBD7, NCAPD3, UBTD2, MED13L, JCAD, NSD1, UGT2B28, NCOA1, KPNA3, ANO10, TTLL7, TRMT10A, UIMC1, ZNF33A, TYW3, ZNF587B, DNAJC7, CCNT2, MELK, SYAP1, DDX20, CPSF2, ORC5, LRRC27, NOL10, MDN1, MCM6, ZNF605, GSE1, SKA3, MYO5C, DNAAF2, ARHGAP10, MAP4K5, NCAPD2, GTPBP4, DROSHA, FAU, SEC14L1, SLC4A4, ANKRD28, NCBP2, OCIAD1, PDCD6IP, PPP4R3A, BEX3, SRSF10, MEF2A, TMEM165, LDHB, B4GALT1, MRPL35, TMEM87B, PCLAF, IQCE, MRPS31, SON, CFAP97, PRCC, SLC4A7, LYRM7, TTLL3, ZBTB7A, UBR1, CTCF, ACTR2, ZFHX3, MARVELD2, CDC7, ALCAM, NOL7, RBM6, HYOU1, STK3, FZD3, DKC1, EIF2AK2, ZFR, CNST, ZNF568, DHRS4, SIPA1L1, TAF3, PRRC2C, DNAJA2, GNL2, DMXL1, TAF13, DGKE, PSMA3, N4BP2, TDP2, FOXK2, ATP2B4, RIPOR2, NPIPB4, PSMD7, UTP11, UTP25, GSPT1, SEL1L3, AGL, TOP2B, PARP3, MRPL1, EFR3A, SELENOP, UBAP2L, ZNF385B, CUL3, SMARCA4, CSNK1G3, ARPP19, THUMPD2, FAT1, SIPA1L3, DENND1B, ATM, DYNC1LI1, ZNF746, NBN, STK38L, ZXDC, PER2, RUVBL1, UTP20, TAF1B, MRPL47, UTRN, BIN1, ZFYVE9, PTPRK, TRMT6, ACTR3, BAZ1A, PKNOX1, ZBED11, SMARCA5, ZHX1, SUB1, ENY2, HAUS6, METTL5, PCNT, CALM1, TNPO1, MARK2, GALNT2, BRIX1, GULP1, AHI1, RRBP1, RNF32, HNRNPA3, SMIM11, SEPTIN7, DNMT1, USP7, TMEM131, POLE3, PHRF1, FKBP15, TTF2, RSU1, MRPS22, MBD2, SMAD5, PPP1R12B, SLC39A6, PHAX, SLC9A2, DNAJB14, CCNE2, TRAF3, CROT, RWDD2B, HSPA14, DPP8, ITPR1, NFIA, ZNF569, SCYL2, SH3GLB1, SETD2, SDF4, FMR1, MYH10, BABAM2, DTL, COBL, TNRC6B, CENPT, TRIP12, SETBP1, ATF7IP, NUBP1, KRR1, CCDC90B, MAPDA, UCHL5, ELMOD2, ZNF326, YAF2, RBBP8, SLAIN2, CHD8, FER, FIP1L1, SEC62, XIAP, LETM1, HNRNPK, INO80E, CDK5RAP2, CCDC18, PREPL, HMOX2, SVIP, LARP4, DHRS7, NR2F2, TMEM131L, RAPGEF2, ETF1, ARHGEF35, ZNF91, INO80, GEMIN5, PRDM2, PCNX2, PHACTR4, ELOF1, ZBTB24, IL1R1, THAP12, FEZ2, RPRD1A, NFX1, CMC1, RALB, SH3BGRL, HSP90AA1, TRPS1, DDX3X, SH2D4A, USP15, ZNF107, PER3, TCF7L2, MED1, ZNF562, PPP4R1, EVI5, TMEFF2, GATAD2A, AHCTF1, DDX18, POM121C, DYRK4, KIN, DZIP3, PHF12, ATG3, NAA16, SURF6, CARS2, RBM10, APLP2, PAICS, FBXL5, ANKEF1, TMEM18, PAFAH1B1, SLF1, SAP18, ZNF512B, SPRTN, KRI1, DDX1, FAIM, KIF21A, CDK16, TJP1, RAB11FIP2, DDX56, MAP1B, CENPB, SPATS2, NOL3, PDE4DIP, PDCD2L, LRRC37A3, HTATSF1, PEX16, PKN1, NAE1, SSB, NPIPA8, STAT1, BRMS1L, EHBP1, CAPNS1, PPID, CPD, MPDZ, MECP2, CDK11A, FGFR1, UXS1, XPC, CFAP96, TAF2, VPS26A, ZNF260, RPF1, MRPS6, MPZL2, ZFAND2A, CREBBP, LYAR, ADSS2, GPATCH4, C15orf40, ZNF189, FAM217B, FAM133B, CCAR1, ARL4A, CCT2, HPF1, TMEM183A, ZNF200, DUT, YWHAZ, CADPS2, YBX1, RIMKLB, PRKAA2, U2AF2, VPS13A, RPS27L, ZBTB18, FSAF1, AZI2, SAP130, TARDBP, TRIP11, BRAP, COX19, AP1G1, ORC6, BRIP1, CDYL, DNAAF4, EML4, TSHZ1, WASF3, BMS1, ZNF268, KIF9, ORC2, THRA, CHMP4B, MCM4, PAK1IP1, ZNF195, RBM28, IFT38, LRRC8D, CCM2, DTWD1, SREK1, PFDN2, SMC4, XRCC4, OGFRL1, TRAM1, NUP50, ZSCAN32, NDUFAF2, CACYBP, RPL7L1, SREK1IP1, ZNF37A, SACS, CHCHD1, HSPA4L, KIF5C, PRUNE2, INPP5F, NOB1, NIN, MTNAP1, SUPV3L1, PTPDC1, RRS1, USF3, HAUS1, SUCLG1, PRAME, GIN1, ESCO2, AHSA1, CCDC88A, NUP155, HNRNPD, CALD1, UTP18, DCAF6, OSBPL8, EPHB2, DSG2, TMTC3, HMGN3, ZNF302, NUDC, SH3KBP1, NOL9, SLC19A1, USP10, CLCC1, CHMP2B, WWP1, MYCBP2, SLC5A3, VIRMA, SPC25, GMNN, NCOA6, PIK3R1, HNRNPH3, RBM23, TNRC18, EMC10, FAM13B, RNASEH2B, METAP1, WDR70, OXCT1, MTDH, GOLM2, CDC27, NBPF11, MAP9, BRCA2, MAP2K4, MICU2, CHAMP1, MTHFD1, MYO18A, ABCE1, RRP15, PDCD5, PCYOX1, EXOSC9, USP45, PSMA7, ZC3H8, FPGT, NSUN5, MAZ, CNOT4, ZC3H13, KRCC1, PDS5A, STX2, IQGAP2, POLR1G, GALNT7, PRKACB, KDSR, TMX1, FAM111B, CSPP1, PPFIA2, RIOK2, MIX23, ITGA2, ARL13B, RBBP7, DHX29, PSMD14, MYO9B, POP1, RAB10, CMAS, PPIP5K2, DSTN, HSPA9, RRP1B, LSM3, RANBP1, SRRT, ZNF583, DTNBP1, CLGN, FASTKD1, KMT5A, MPHOSPH8, BCCIP, POM121, SYNCRIP, SDAD1, BCLAF1, PRPF40A, ERLIN1, YWHAH, HDAC2, N4BP1, SPRYD7, IQGAP1, LIG4, LRRCC1, RAB3GAP2, CCDC127, CBX3, PBRM1, U2SURP, SMN2, ACOX1, E2F8, MRPL20, GEN1, BROX, RPAP2, ASXL2, GUF1, DNAJB4, CASK, TXNL1, ZNF138, RBM8A, NASP, STK17A, CILK1, SUPT20H, ATG12, ETV1, FTSJ3, SMARCA2, SMU1, HNRNPF, CUX1, DSC2, FAM114A2, CARMIL1, SMCHD1, ARID5B, LYRM1, NOP58, LRRC49, LLPH, INO80D, SNAPC4, MRPS25, DNAJB6, CARNMT1, DGKH, BRCA1, SUPT6H, SMC3, RIF1, SNRPC, SSU72, SPATS2L, PWWP3B, NLRP2, NAA15, SAMD1, SKI, RWDD1, MMAB, LTV1, NSRP1, ATRX, GLMN, PDHA1, C3orf62, UBE4A, TCERG1, PTPRE, USP14, CHEK1, TMEM87A, AKAP5, ADD1, PPP2R5A, ANKRD17, WDHD1, RAD1, ACSL3, RFC1, MBD4, HSPA4, IGF1, CIP2A, UBE2K, DDX11, EIF2S3, ERCC4, TSPYL2, CCDC14, NEK1, DLG1, UGT2B11, RAB8A, DDHD1, UCHL3, EHMT1, ICE2, CCDC93, GAR1, TYW1, NOMO2, PAK2, GTF3A, HNRNPUL1, NDUFA11, DHX36, ZNF33B, NAP1L1, ADAR, SOCS4, RPN2, CASP4, SET, PRKACA, URI1, SNRPB2, POLD3, ISG20L2, SART3, USP33, C11orf58, DCUN1D1, PRKDC, R3HDM1, CHRNA5, TRMT1L, SEPSECS, MYEF2, TTLL1, TMTC4, PTP4A2, DDX23, PDE8A, RXYLT1, HNRNPU, TBC1D5, CSNK1G2, YY1, ATF6, MATR3, MFSD2A, PDS5B, NKAPD1, ODF2L, PHACTR2, SMC1A, DNTTIP2, ASTN2, PSMD6, CDADC1, DIAPH1, LRPPRC, ARB2A, MYH14, DHX9, FAM107B, COG2, S100A13, C1GALT1, TRIM56, ITGB1, ADGRG6, MME, CAPRIN2, PABPC1, SLC35B3, EPS15, SLC33A1, UQCRB, PBK, JPH1, SFMBT1, YWHAB, TBC1D12, ATP2B1, SLC9B2, DNAJA1, MDM2, TAF15, SLC25A13, DAP3, HMGB1, MPHOSPH10, LRBA, TEX2, KIFAP3, HNRNPA2B1, NOSIP, GLYR1, RNF34, CCDC138, ERC1, DDX27, TIMELESS, RSL1D1, SENP1, PON2, CCDC25, SRSF3, POGK, SEL1L, QSER1, PWP1, C2CD2, ZNF415, CMSS1, FARP1, ATP5IF1, GOPC, BRF1, EIF2AK4, FAM161A, TMPO, ANKRD11, RPGR, BHLHE41, MYO5A, PUS7, UNC80, PSMD12, VCL, SSBP1, ARPC2, MED31, CAMKK2, TWF1, CCT4, DEK, MSI2, XRCC6, PHF6, ZNF148, SEC63, RIOX2, CCDC47, TNRC6A, SMAD2, ZNF721, CARD8, METTL18, WNK1, FGD4, CCT3, CD46, GRPEL1, TMEM126B, POLR1F, EFCAB14, ZNF440, SHTN1, PHF8, EIF4G1, NAA25, SRP68, TMED2, GCN1, PLCB4, HLTF, RFC3, SLTM, MAP4, SENP2, METAP2, NOL11, GMPS, REXO4, SNX4, PDIA6, ETAA1, FIGNL1, TPM1, PIAS1, IFT57, DDX10, ENOX2, IFT88, ST13, GADD45GIP1, RALGAPA2, RPP14, TCF20, PSPC1, NMT1, VRK2, CEBPZ, RNF145, CCDC191, UPF2, PHTF2, SNAP29, MESD, XRN2, ARID1A, DNAJC10, ARHGAP21, SUGT1, MPP2, POLR1A, MRPS34, TOMM34, ARHGAP29, DNAJC9, SCP2, QTRT2, EIF4G2, PDRG1, PKP4, EIF1AX, SLC39A10, UBTF, SRP19, HSPH1, NAP1L4, SNRPF, PRKAR2A, MRPS9, ATG4C, CDC123, PEX1, SMARCE1, STRBP, GTF2I, ROCK2, RAP1A, EXOC3, RALA, PSMC3, ACADM, FRG1, TANGO6, CUL1, TMA7, MPHOSPH9

Column: NIHMS2052781-supplement-7.xlsx-LNCaP95_CDS_917_QIV_genes-LNCaP95_CDS_QIV_genes
Genes (915): ZNF669, CYP51A1, LUC7L, DHX38, RUFY1, ITM2B, TSLIG3A, FBXO38, SGO2, CCDC28B, CEP97, ERBIN, CCNB1, DAAM1, GOLGA4, GGPS1, EP300, ADAM9, HMGCL, WNK3, OPA1, NDUFS6, BIRC5, RCOR1, GARIN5A, PPP1R2, KDM3A, POLH, TOX4, PTTG1, BZW1, ZCCHC2, BAG4, CFAP36, LCA5, OMA1, MYO6, TRUB1, ABCB7, ARL3, MAP3K21, SBNO1, ODF2, PSMD8, ZFAND5, CNOT2, USP42, HDGFL2, CETN2, SNW1, GOLGB1, ETS2, DCP2, ORC3, SPATA7, TOMM70, LDHA, PTK2, AQR, BRWD1, TTC32, NUDCD1, TLK2, SPIN2B, ZFYVE16, SRSF4, USP9X, ARID4A, PRPF18, EBAG9, ZNF451, PNPLA8, MIER1, UVSSA, SAT1, RYBP, MYNN, HIF1A, TES, RSRC2, RTN3, PATJ, MRPL33, KLHL27, SBDS, CCDC167, NIPBL, GTF2A1, CREB3L4, ZC2HC1A, HECTD1, LIMCH1, LRRFIP2, CCPG1, ANO6, BAIAP2L1, KRAS, CETN3, SDE2, TARS1, BOD1L1, STX12, ARID4B, TSC22D2, MEAF6, UBA6, FXR1, BRD2, EIF2A, PARP2, PSAP, SRSF6, RBFA, CUL4B, SMG7, PDXDC1, ACSL4, CSNK1A1, ZNF658, ZMYND8, SLX4, CDC40, ATG14, TCEA1, ATN1, NSD2, NCOA7, FAM162A, SORT1, TMEM263, NUP98, AKAP12, NDUFS1, CLTC, ARHGAP35, BARD1, PTRH2, RAB8B, LACTB, ETFA, RAD50, RPS25, FAM177A1, SUGP2, MTA3, NDUFS4, APRT, DYRK1A, RPS6, ELF2, PARK7, G2E3, TTC14, GPR158, GDF11, ATP11C, PPIL4, PICALM, ZCRB1, AFF3, KLF3, IRF6, CENPE, UBE2E2, MED4, FNBP1L, ASH1L, JARID2, TFPI, TBC1D32, CCSAP, THAP5, CHKA, EIF2S2, MXD3, CAPN2, PRC1, CYFIP1, LGR4, RPL38, ZCCHC9, SKAP2, SRFBP1, DNAJC25, SF3B1, STK4, C19orf53, ARMCX3, UTP23, RLF, CAMSAP2, MORC4, SEC23IP, NUPR1, ITPRID2, MXI1, HMGB2, FKBP3, PPP2R2D, CSDE1, NKTR, MYL12A, USP36, PIAS2, MTREX, TMF1, GMCL1, MCPH1, TSEN34, EDRF1, BUB1, RAD17, MAP3K2, ZNF143, MTR, RBM25, ALMS1, RPL9, LNPK, LARS1, REXO2, TRAPPC2, CWC25, LEMD3, RABL6, PDIA4, FLII, HMGXB4, ZNF286A, ZNF84, ZNF480, CAST, FKBP14, ING2, CCNL2, KMT2C, CDCA8, CBX1, SEMA4D, HIVEP2, SNRPE, PKN2, RPL23A, SENP7, SRP9, ZBTB21, KIF14, CLPX, DNAJC24, CRNKL1, TACC3, ABCA5, KIF11, UAP1, ACTR6, DDX42, GCC2, CCDC28A, RMDN1, KPNA5, UBN2, ARFGAP3, HOOK3, RASEF, ZGRF1, PXDN, CTNNAL1, NHP2, FAM117B, MIA3, ZCCHC4, NSMCE4A, IBTK, ATF1, NAPRT, ADI1, SNRPA1, RPL5, RPL37A, PHYH, CHMP4A, DPH6, TBL3, NUB1, ZNF638, CEP95, ALDH3A2, NELFE, CRYBG3, NHSL3, HECTD4, CARS1, RPL10, THOC7, DHX16, REL, CIT, LAMC1, ERCC5, IDI1, ARFGEF1, KHDRBS1, IMPACT, SLBP, TACC1, MNAT1, XRN1, PNISR, MRPL22, RBIS, RPL39, HELZ, SCML2, XPOT, TTC3, KIAA1143, CYTH3, RSBN1, CHD2, CNOT1, SFSWAP, BLOC1S6, AKAP9, ADD3, RNF213, TRPM7, BPTF, KIF23, MARF1, ZNF830, BLTP1, ABCC4, TLK1, DDX43, ATP1A1, MIDEAS, SNX1, DIXDC1, RTN4, EXOC1, PLOD2, TRMT10B, PPFIBP1, RBPJ, ENAH, APOOL, DNAJC13, PGBD2, ZKSCAN5, PLS3, AFF1, SETDB2, RSBN1L, TASP1, SYNRG, NACA, NSD3, GNPDA1, RASA1, UBALD1, GAS2L3, SIRAL2, MARK3, IL6ST, UBE3A, KCTD3, ZNF197, ZC3H18, STMN1, RPL3, GTF3C6, NDC80, MACO1, ZNF891, HTT, PRKCI, MAP4K3, OPTN, PEX11A, MTF2, EIF5B, EEA1, TGDS, NMD3, MAPKAPK2, SHPRH, PDCD10, NDUFB9, UFL1, HIPK3, DDX59, ECI2, METTL16, NCOR1, NUMA1, SELENOS, SNUPN, PNRC2, PMM2, LSM12, BEND7, TMCO1, LPIN2, WBP4, TKT, HDGFL3, EPB41L2, ACIN1, DRAP1, PFDN4, RPL22, KIF15, MTUS1, RPLP1, ZNF337, MINDY2, TCEANC, CLK1, ZC3H7A, CDKN2AIP, EIF4B, GFPT1, CEP70, VAPB, PDCL3, SMN1, DLGAP5, MBOAT2, AMACR, SMS, HOXC9, PALLD, SF1, CCZ1B, TPR, USP46, RAB3GAP1, CENPQ, ZNF83, IFT56, ATP5PD, SPAG5, HIPK2, PARPBP, TRIT1, ACBD5, VTI1B, ME1, RDX, SQSTM1, UBR3, HOMER2, MPHOSPH6, FOXJ3, PSME1, BCL7A, TENM1, SIRT1, LPIN1, ZNF350, KCMF1, CPAP, PRR13, PHF21A, KMT2A, TPM2, AFF4, NCAPG2, DNAJC1, CALM2, PRPF39, GPN3, CBX4, MIS18BP1, PAIP1, CDCA2, CLK4, UACA, ICE1, BUB3, CNOT3, YES1, INO80B, GOLPH3L, CHD9, HDAC1, ARFGEF3, NDUFA5, DNAJC19, COX20, RBM33, NUSAP1, LARP7, NEDD1, ZC3H11A, SPG11, GOLGA1, HAUS3, LRSAM1, PTPRM, SCAPER, ASPM, FBXO34, PPP2R5E, ARHGEF10, RAB11FIP1, GZF1, DSP, AURKA, CD2AP, TBC1D1, NEK2, HBS1L, PJA2, TBCA, TRIO, CDC37L1, KLK2, FCHO2, CFDP1, IFT20, TTC17, YME1L1, OTUB1, UBE2O, KIFBP, CTR9, FRA10AC1, SMARCAD1, GRK6, CABIN1, REV1, ATP6V1E1, PCF11, KNL1, TPM4, CTTNBP2NL, PCM1, IREB2, UBA2, SLC9D1, CEP170, RPL12, MIMS1, OTUD4, TPT1, USP16, TAB2, TFDP2, PLEKHA5, PTPN12, GNPTAB, ATXN3, JMY, FAM193A, PHF20, BNIP2, RAPGEF5, C5orf24, SPIRE1, SCML1, RAB18, NSMCE2, CCDC6, LTN1, CDK1, WSB2, SMC2, TAX1BP1, FAM234A, RICTOR, RABGAP1, COX16, RB1CC1, KTN1, RMI1, FAM13A, SLC16A1, ELF1, SOS1, PHF3, RIC8B, SGO1, BBS4, NUP58, USP53, VEGFA, CKAP2, MTMR2, HP1BP3, AIG1, ATE1, DOCK1, ESCO1, ZC3H6, C1orf21, OSBPL9, ODR4, GKAP1, CMC2, DEPDC1, TSLIG3C, RCOR3, ERI2, SETD3, TCEANC2, ASAP2, PPDPF, PABPC4, RNMT, NUCKS1, CENPC, RPL19, ACAP2, DHX15, CXADR, BRD1, ZNF292, SART1, MLF1, ADNP, TRIM38, GTPBP2, MED13, RPS8, SNAP23, RAD18, HDLBP, MXD1, MLLT3, CTDSPL2, FKBP8, EZH1, EPRS1, HNRNPR, MLLT10, PRPF40B, CLINT1, TRIM37, KBTBD2, USO1, CEP68, SCNM1, RPS7, NFAT5, ATMIN, LAMA3, AP1AR, RPL26L1, MED19, HIRIP3, AP2B1, STARD10, LIFR, BIRC2, MYH9, CCDC110, MSANTD4, SUCO, COPB2, MAPK6, TRAPPC8, TPGS2, IGBP1, PLEKHA3, GID8, CSNK2A2, C8orf33, PLEKHA8, PTPRR, ZNF207, RBM27, PALB2, JMJD1C, FBXO11, ANKRD49, TOP2A, GNPAT, AIDA, SAP30, ADAMTS1, VCP, COX6C, ANKRD12, KIF22, EEF1A1, NFE2L2, TNIP2, PPP4R2, ZNF532, UBR4, SMAP1, PAIP2, RSRC1, PACC1, ZNF433, GSTA1, ZCCHC17, ELL, FBXW11, TP53BP2, GPATCH2, SNRNP27, ARL6IP1, NVL, CEP57L1, NUDT15, FAAP20, CLASP1, CKLF, DDX50, MICAL3, RPLP2, ASXL1, ALG11, SEC31A, RNF10, LMAN1, ACAT1, FYRD1, SNX5, ELOA, KIF18A, RBM39, COPS2, EPG5, RPL4, TTC39B, DEGS1, LMNB1, USP12, CALCOCO2, OSBP, DDRGK1, PIK3C2A, PHF20L1, ZNF93, COBLL1, NELFCD, CEP350, RAD54L2, SETX, VCPIP1, CPNE3, SF3B2, ACAA2, GPATCH8, PTGR1, RBM4, KCNK1, USP48, IARS2, EMC2, OSGEP, SPAG7, MISO1, RNPS1, TARS3, GOLGA3, THAP1, RPL6, RPL34, RPP38, HPGD, MAP3K4, CSGALNACT2, RNF168, HNRNPC, TSG101, PLEKHM2, OGA, TFG, CCNA2, CLK2, PRR11, AP3B1, ARFGEF2, HSPA5, ATPAF1, CLCN3, SETD5, CEP164, ANLN, BCAS2, SPTY2D1, G3BP2, DBF4, PAXBP1, MICU1, VBP1, ZBED4, MIGA1, PNRC1, STX17, ZNF701, STEAP1, ETV3, MMUT, KDM5B, RPL10A, AGPAT5, APAF1, ZBTB11, C1orf52, KIF4A, ABRAXAS2, CCDC91, DYNC2LI1, KPNA6, LIAS, WDR41, B3GNT2, STK17B, KDM3B, NUP88, TAF7, EIF1B, DHX8, AFDN, SMAP2, TRIB2, FTH1, SHCBP1, KCTD20, GBP2, RALGAPA1, LIPT1, CDK7, SLC20A1, BTN2A1, POU2F1, ZNF528, CENATAC, UBXN4, RAB5A, RHOBTB3, HCFC2, TTF1, OSBPL2, NUFIP2, ARHGAP28, HEBP2, SMARCC2, USP8, DMXL2, STMP1, STK24, RPS18, JUN, TBC1D15, VPS13B, CEP83, PDIA5, STIL, ZNF639, ZFP37, UGT2B17, NUDT9, NAMPT, ZNF280D, NIBAN1, DCAF8, CYP20A1, ANP32E, TXNRD1, FYCO1, REEP3, SRRM2, ATP11B, SPDL1, SNRNP48, PIK3C3, MOSPD1, RPL18, CCNL1, ZNF101, TCEAL3, PRR14L, RIOK1, PRKCA, GLG1, CUL5, MED30, ZRANB2, COX4I1, FCF1, MALT1, LARP1B, CCZ1, SINHCAF, RBL2, RAB2A, CTNNA1, NAALADL2, RBM12, MBP, CCDC88C, PALS1, CDH1, HNRNPH2, SNAPC1, LEO1, EHF, NUF2, NEDD4L, AKAP10, TNKS2, CKAP2L, GOLM1, ATF2, VEZT, JRKL, GHITM, PBXIP1, MBIP

Column: NIHMS2052781-supplement-7.xlsx-22Rv1_CDS_773_QI_genes-22Rv1_CDS_QI_genes
Genes (770): REV3L, FNDC3A, FTH1, RARS1, EVC, KBTBD2, IFT74, MED13, RPL11, BIRC2, RBMX2, CNOT2, AP3D1, ITGB3BP, ZNF609, ZNF600, RAD54B, UXS1, PIR, KLHDC2, RAD23B, FANCD2, PCYT1A, CTCF, KLK2, CPAP, PSMC3IP, FAM114A1, NCAPD3, CDK5RAP2, EMSY, DHX15, BUB1, PMS1, FAM193A, FAM177A1, BUB3, USP9X, MINDY4, KPNA3, CCDC112, OGFRL1, MITD1, ADD3, BRD10, ZUP1, FBXO9, STAT6, IMMT, E2F8, HSPA4L, SVIP, NOB1, CLCC1, TSLIG3B, SMAD1, HYOU1, SGO2, TPGS2, SPAG16, PPP1R15B, PLEKHA5, EIF4G3, CCDC180, RPL3, ANKRD13A, SPCS2, ZCRB1, RAB21, XPA, KIF2C, ECT2, UBTD2, TIPIN, DAAM1, RBM12, KIFBP, FAM161A, GTF2H2, COPB1, CEP128, UBR3, CDK12, ARL14EP, DENND2D, CARNMT1, PLCB1, TPT1, IARS1, ZRSR2, PPP4R1, RMDN1, C5, VTI1B, PSIP1, CANX, GNAS, RNPS1, PAPOLG, PRR11, NCAPH, EPS8, IKBIP, ZDBF2, BNIP3, POLD3, SRRM4, ELMOD2, PTPDC1, MORC4, LONRF1, DDHD1, PPAT, CCSER2, DNMT1, TXNIP, RPL13A, DPH6, SSRP1, TICRR, CLOCK, PBDC1, KIF15, USP3, UBAP2, MCM6, WBP4, RRP1B, KIF4A, SLC20A1, TRPM7, USP15, RBM33, NOP53, KIAA0319L, SAMHD1, BAZ2B, NANS, ATP5PD, KDSR, BCOR, HELLS, ZBTB7A, INTS6, UBALD1, CISD1, HOMER1, TBC1D31, RPS18, UGT2B15, DLGAP5, GIGYF2, LCORL, MSH3, ACBD6, RGS2, COBLL1, MASTL, RANBP9, ALDH3A2, EMB, DHRSX, TNKS2, AQR, IPO7, OS9, CLTA, TMOD3, CTNND1, DPY19L4, BLM, EIF1AY, PTBP3, PKN2, PARK7, NACA, DYNC1I2, NFIA, RIGI, MESD, GPATCH8, UBXN1, P4HA1, ATE1, CHMP4A, MPHOSPH6, HDAC1, FRY, RITA1, ICA1L, RPL28, SLC5A3, STAMBP, GLRX2, TECPR2, PTPN12, ZNF681, CFAP97, TADA2A, HIRIP3, GZF1, TBC1D12, MRPS10, STAG1, ZCCHC2, GOLM2, CALCOCO2, HPGD, VPS41, C12orf75, ATG4C, MCM3, SAXO6, DDRGK1, MBD2, BRD9, SIL1, MTR, EIF2AK2, SRP54, SPTBN1, RFC1, ZBTB38, TIA1, SRFBP1, RDX, TBC1D4, USF2, CCDC186, ITGB1, CHRNA5, MIMS1, NDUFAF2, KIF3B, OTULIN, WDR45B, MTHFD1, ARHGAP11A, EPG5, SYNE4, PDIA6, PCM1, MCUR1, AHNAK, SLC39A7, CC2D2A, DIAPH3, RPGR, UBE3A, TTK, DDX19B, HSPA14, PIK3C2A, RSPH3, PTGR1, A1CF, HMMR, MTFR1, SCLT1, OGFOD1, LRIF1, DNAAF4, SSBP1, MCM9, MICU1, SRRM3, NPIPA1, SMIM15, SCO1, UGGT1, PTEN, NAT10, SMC5, RNF20, CCDC90B, SCAMP1, ANKRD17, YEATS4, MED4, EEF2, NOP58, RFC3, ALB, MED30, KMT2C, TJP1, DYNLRB1, CDCA2, RABGAP1, ZWILCH, TOX4, ATF1, SETD3, KRIT1, LRRFIP1, GTF3C6, FANCI, IFT56, RPP38, GTSE1, NSA2, PIK3R3, EIF4B, TOGARAM1, UTP15, TACC2, NEK2, ARID5B, RPL13, OXNAD1, CSNK1G2, SH2D4A, RPL10, KIF5B, ZC3H4, GFPT1, ELL2, RBM15, AHI1, WASHC4, TOX3, RNF168, MMAA, FBXO16, MCPH1, NOA1, WDR36, GLS, FBXW11, RLIG1, NCKAP1, LARP1, LIAS, RNF214, SNRNP48, PPIG, XRCC1, SCIN, CENPU, SNX5, FGF13, RPL29, CRBN, IRX3, TSC22D1, EIF3J, IGBP1, MKI67, HDGFL3, GGNBP2, TANGO6, HECTD4, ENO1, OCIAD1, MYCBP2, FAM217B, TTC6, ZNF207, NMD3, ZNF385B, DICER1, JAKMIP2, STK4, STK39, SKAP2, KIF11, UACA, VPS13C, SMAP2, SPIN2B, TMF1, ZBTB24, KIAA1143, KIAA0586, RAD1, CDK1, PAXBP1, FUBP1, KIF18A, NUBP1, HOXC9, GAR1, AIFM1, ATAD5, TSLIG2, ACBD5, FARP1, RPS15A, LZTFL1, EEF1A1, RPS27A, RPS6KB1, GLOD4, ECHDC1, MRPL32, NCOR2, NOLC1, KAT7, ALMS1, SH3RF1, MTMR2, CCNA2, FAT1, INTU, ARL6IP4, MYC, IGF2BP2, PPP4R3B, WDHD1, AHR, RPGRIP1L, NCOA7, TMSB10, DNAJC13, CDC37, MND1, NEMF, RUFY2, METTL8, ZC2HC1A, AIDA, ANP32B, WAC, SLITRK6, KLHL27, RCOR1, NEK4, ARID4A, HMGN2, CDC6, ZNF511, NUCKS1, SRGAP1, TSLIG3C, KIF16B, CFAP69, CCDC107, GMNN, NPHP1, ITCH, CLASP2, CLSTN1, ZNF764, ATP5ME, MTREX, RAD23A, ARHGAP18, FAM76B, CHLSN, TTC32, CCDC6, SHTN1, TUBGCP3, CREB3L4, PJA2, PUS7L, PRKCI, ZNHIT1, CHMP4B, WHAMM, VPS13D, CDC23, HSF2, DOP1A, SP3, RPL31, BEX1, ENOSF1, FAM50A, ARL3, STAM, MYO6, SNAPC1, SPEN, LRBA, LMNB1, TAOK3, NCAPG, PHACTR4, OXCT1, SCAF8, SMC2, RTN3, EHBP1L1, PUM3, LIMA1, WASF2, PACSIN2, CHCHD1, SAAL1, NOL7, IRAK1BP1, CCDC47, CLGN, TUBGCP2, PARPBP, XRN2, ZNF267, SPOUT1, DIAPH2, MAP7, KAT6B, TM9SF3, GTF2H2C, TRIM36, CBX4, TCHP, AEBP2, USP25, FANCM, ING2, N4BP2L2, BLTP1, THUMPD2, BEX2, GLYR1, ARFGAP3, RBM28, RPL21, GATA3, SUDS3, ATF4, CENPE, TRMT10A, TSC22D2, CAAP1, MRPL21, ZNF704, SF3B1, MXI1, AFF3, STK38L, PCLO, PTP4A2, PLEKHA8, SLAIN2, RPS24, CLIP1, WDR70, MTIF3, AP1B1, ARHGEF12, LRPPRC, ABCE1, ARHGEF35, FHOD3, RABL2B, RGS10, DARS2, UBA2, AZGP1, BLTP3B, INO80E, AKR1C1, MTERF2, NPIPA7, SNRPD3, PLA2G7, MRPS35, CTDSPL2, CFDP1, ITPRID2, GATAD2A, CHMP4C, ASAP2, LARP4B, CEP57, TCEAL9, ZRANB1, ZHX3, EIF2A, CTNNA1, RPS27, ADGRV1, GPX4, ELAPOR2, HIVEP2, LNPK, SUB1, IPO8, CLCN3, CENPH, POLQ, CCDC93, STRBP, CRELD2, TCF25, SECISBP2, RTN4, SCFD1, HMGCS1, EIF4ENIF1, IRX5, TCEAL1, GFM1, SEC23IP, KCNMA1, USP36, AVEN, CHAF1A, ZNG1A, GAS2L3, PTMS, AKR1C2, RHOQ, KLF3, AP1AR, CAST, ANKRD30B, FAU, ABCB7, ZDHHC17, FZD3, FKBP3, DNAJC24, RPL39, SLC25A24, DDX3X, ARFGEF1, ZCCHC8, CDC73, TNIK, PMM2, KDM5A, UBR2, IDI1, EIF2AK1, RHOBTB3, MRPS34, SIPA1L1, IVD, DHRS7, USP48, TCF20, MSH2, SLK, KDM7A, OSGEPL1, KIAA0753, TBC1D22A, N4BP2, WDR43, CLK1, TPM3, CCNB1IP1, MGA, STARD10, LTN1, RAD18, MET, ATAD2B, PAWR, PRKRIP1, REXO2, TIMELESS, UBFD1, NCAPG2, MYH10, DDX46, SNX13, C1orf21, MISO1, ELF2, EXOC4, WEE1, NASP, CHM, PDCD10, WDR76, NOM1, PUS7, CPLANE1, ATRX, UPF3B, SRPRA, DCLRE1C, ERLEC1, POLR1D, TXNRD1, VTI1A, SIRAL2, ANKIB1, ZNF318, OTUD6B, MACROH2A1, PPIL4, SMG1, BRMS1L, KDM3A, SMARCB1, USP40, CCDC25, NUDCD1, SIK2, SREK1, SOS1, NOSIP, ARID2, BZW1, CNKSR2, KIF2A, PREPL, CRNKL1, LIG1, NCOR1, RPS3A, DNAJC9, CEP295, DDX11, TMX1, PTMA, SCML2, MAP2, GADD45GIP1, ALG11, PAGR1, TTC17, POLA1, NPEPPS, DSC2, NSL1, RPL26, OPA1, SKIC3, POLR3A, RAD17, ZBTB40, ZNF236, RAP1B, RPL6, EIF3H, CHEK1, ARFGEF2, CYCS, DST, FAM32A, WASL, ATM, ODF2, ATF7IP, OXSR1, TOPORS, CEP250, TRAM1, GTF2F2, PLCH1, UTP14A, HIVEP1, CDKN2AIP, MYO9A, CCDC59, DCTN2, SMARCA1, MAGI3, GABPB2, ATF2, RASAL2, RNF34, HMG20B, RBFA, VEZF1, GAPDH, TASP1, SLU7, REL, RCC1L, MDFIC, VPS36, DYNC2I1, TSLIG3A
